Paper: PMC7340659
Gene lists read by software from the paper's tables and supplementary files (Rummagene). Names were converted to human gene symbols, whatever the organism studied; row order is not kept.

Column: 12035_2020_Article_1922.nxml--Gene_symbol
Caption: Total RNA extraction of the treated cells (7 × **1**)  Summary of primersBAXBcl-2p53MCP-1NF-κBCXCL3IL-6GAPDH
Genes (6): BAX BCL2 CCL2 CXCL3 GAPDH IL6
